Paper: PMC13638853
Gene lists read by software from the paper's tables and supplementary files (Rummagene). Names were converted to human gene symbols, whatever the organism studied; row order is not kept.

Column: v1.xml-Table_2-symbol
Genes (18): ABLIM1, CCR6, CCR7, CD248, CD27, CD28, EEIG1, LRRN3, MYC, N4BP3, NELL2, NOG, NT5E, SIRPG, SLC4A10, TCF7, TNFRSF25, ZEB2

Column: v1.xml-Table_3-Hub_gene
Genes (12): CD68, DCAF1, EVL, IFNGR2, PLCG1, PTPRE, RPL10A, SAT1, STAT1, TBX21, TCF7, TNFRSF13C
